Gene lists read by software from the paper's tables and supplementary files (Rummagene). Names were converted to human gene symbols, whatever the organism studied; row order is not kept.

Genes (23): ALKBH5, FMR1, FTO, HNRNPA2B1, HNRNPC, IGFBP1, IGFBP2, IGFBP3, LRPPRC, METTL14, METTL16, METTL3, RBM15, RBM15B, RBMX, VIRMA, WTAP, YTHDC1, YTHDC2, YTHDF1, YTHDF2, YTHDF3, ZC3H13
Column: Table1.XLSX-1-Gene; Table1.XLSX-2-m6A
Caption: Click here for additional data file

Paper: PMC9548545
